Paper: PMC12776569
Source: Rummagene, which extracts columns of genes from supplementary tables. Genes are given as human symbols even where the study used another organism, and not in the table's order.

Column: mt5c01838_si_001.pdf-1-Gene
Genes (12): CD47, CD59, CD63, CD82, CD9, FLOT1, FLOT2, HLA-A, HLA-B, ITGA2, ITGB2, TSG101

Column: mt5c01838_si_001.pdf-2-Gene
Genes (10): ALB, APOA1, APOB, APOC1, APOH, CFB, F2, HPX, SAA4, SERPINA1
